Paper: PMC4631125
Gene lists read by software from the paper's tables and supplementary files (Rummagene). Names were converted to human gene symbols, whatever the organism studied; row order is not kept.

Column: v1.xml-TABLE_2-pg_mL
Genes (6): IL13, IL5, IRF6, IL4, IL17A, IL6
